Paper: PMC6699496
Source: Rummagene, which extracts columns of genes from supplementary tables. Genes are given as human symbols even where the study used another organism, and not in the table's order.

Column: v1.xml-TABLE_1-Gene
Genes (12): FOS, MS4A1, XCL1, SFRP4, CNR1, TLR10, TYMS, CFB, HBB, FCRL3, FCRLA, SMC3

Column: v1.xml-TABLE_2-Genes
Genes (17): IDO1, PRKCB, CD37, CD8A, RAC2, FAS, CD19, CD72, CR2, BTK, CD14, MS4A1, FCGR1A, CD8B, HBB, FOS, BLNK

Column: v1.xml-TABLE_3-Gene
Genes (17): BCL11A, DDB2, TACSTD2, TLR10, HBB, FCRL3, CXCR5, CD19, AFF3, TYMS, TAC3, LTB, FCMR, CD79A, FCRLA, MS4A1, RFLNB

Column: v1.xml-TABLE_4-Genes
Genes (21): CD37, MS4A1, CD5, IL6, HLA-DPA1, HLA-DOB, CD19, CR2, ITGB7, AICDA, VAV2, CXCR4, NFATC2, CD7, SYK, CARD11, IL7R, PTPRC, CR1, IL2RG, RAC2

Column: v1.xml-TABLE_5-Increased
Genes (20): KRT76, HOPX, APOD, HSPB1, KRT4, CP, S100P, EFEMP1, MGP, COCH, ANXA1, PRELP, SAA2, EPHA3, RNASE1, TAGLN, CEACAM5, RERGL, GSN, FST

Column: v1.xml-TABLE_5-Unnamed_4
Genes (32): RAB11FIP4, KIF15, CKAP2, FOXM1, E2F2, COX8C, ELOVL4, CCNB2, CD1B, CYP2U1, KIF14, TMSB15A, SH2D1A, CHRNA3, UHRF1, TOP2A, DEPDC1B, SCGB3A1, NUSAP1, SPOCD1, KIF11, SLIT1, CDK1, CD1E, CD8B, CD8A, CD1A, MNS1, BUB1, ARPP21, ST3GAL6, RAG1

Column: v1.xml-TABLE_5-Unnamed_8
Genes (29): KIF23, CYP2U1, H2AC7, ATAD2, LEF1, ANLN, BCL11B, CDCA7, CCR9, CAMK4, GCSAM, THEMIS, AFF3, RORC, KCNJ10, SLC14A1, BCL2L1, TFDP2, TRB, SMC3, CD3G, MOB1B, ZNF711, TMEM171, CDK6, PITPNM2, MPHOSPH9, UBE2T, CD1C

Column: v1.xml-TABLE_6-Genes
Genes (47): CFH, SERPINA1, C3AR1, LAMA5, C5, CR1, ITGA4, PLAU, COL4A1, C2, LAMC1, CFD, THBS1, RPA3, LAMB1, LAMA2, SDC1, POLD3, ITGB5, RNASEH2B, COL6A3, MCM7, COL6A1, VWF, LAMB2, FN1, CISH, C1R, POLD1, ITGA3, MCM2, MCM3, CD36, TFPI, ITGA8, FEN1, ITGA6, COL5A2, PROS1, POLA2, SERPING1, RFC5, C7, F3, COL4A6, COL4A5, C4B

Column: v1.xml-TABLE_6-Fold_change_1
Genes (30): CDKN1C, MYC, MCM2, TFDP2, CDC25B, CDK1, MCM7, TGFB3, CCNB2, PTTG1, WEE1, MAD2L1, STAG2, BUB1, MCM3, CDC25C, SMAD3, CHEK1, CCNA2, MAD1L1, ESPL1, BUB3, CCND1, CDC6, CDK6, CDKN1A, CDC20, ORC3, TTK, HDAC1
